Paper: PMC12887079
Source: Rummagene, which extracts columns of genes from supplementary tables. Genes are given as human symbols even where the study used another organism, and not in the table's order.

Column: jvms-88-2-322-s001.pdf-0-Antigen
Genes (6): CNP, GFAP, OLIG2, PDGFA, PDGFRA, SOX2
